Paper: PMC10976299
Gene lists read by software from the paper's tables and supplementary files (Rummagene). Names were converted to human gene symbols, whatever the organism studied; row order is not kept.

Column: 1806-4760-bdj-35-e24-5678.nxml-Table_1-Gene
Genes (5): IL1A, NOS2, IL1RN, IL10, SOCS1
